Source: Rummagene, which extracts columns of genes from supplementary tables. Genes are given as human symbols even where the study used another organism, and not in the table's order.

Genes (11): BCL2, CYCS, COX7B, UQCRB, GAPDH, ATG5, NDUFS3, COX5B, ATP5PO, NDUFB5, MAP1LC3A
Column: cddis2016490a.nxml--Human_genes
Caption: values were normalized to that of GAPDH mRNA. The primer sequences are described in **Table 1**  Primers used for real-time PCRNDUFB5NDUFS3UQCRBCYCSCOX5BCOX7BATP5OATG5LC3BCL2CASPASE 1CASPASE 3GAPDH

Paper: PMC5386390
